Paper: PMC5814146
Gene lists read by software from the paper's tables and supplementary files (Rummagene). Names were converted to human gene symbols, whatever the organism studied; row order is not kept.

Column: elife-33322-supp3.xlsx-neuronal-Symbol
Caption: proteins had a neuronal function and many were associated with synaptic functions (Figure 2A, **Supplementary file 3**)  Protein classification and GO enrichment analysis
Genes (152): BUB3, MAP9, EPS15L1, GNA11, RAB33A, CACNB3, IQSEC3, AIP, STX5, FKBP10, SLC20A2, SLX9, STX6, MRPL45, EXTL3, CCPG1, ARFGEF3, ARHGAP1, HARS2, RRP1, KIF3C, TESC, HCCS, ZMYM2, TMEM41B, MAP2K4, RASA3, PPM1A, AKAP8, EFCAB14, MMP16, HCN1, TMX4, PSMD9, PCM1, MVK, CACNA2D3, KAT7, FGF13, JAK1, SLC25A51, PHYH, RNPEP, PNPT1, HDAC6, CLCC1, PPP6R3, UGDH, MGAT2, BICD2, WIZ, LGI2, INPP4A, SRP9, RDX, MAP7D1, MAN2B1, ZNF365, ADH4, MAEA, RHEB, MGAT5, CAPN2, ARL6IP1, PID1, WSCD1, UCHL3, MMUT, SNX10, FCHO2, SLC32A1, RIT2, TUSC3, FAM107A, MOAP1, AP1G1, CTTNBP2, DAP3, WDR77, VTI1B, SUCLG2, PPIH, UGGT1, PDXP, TMEM201, DTX3, ATP13A1, FASTKD4, DDX50, MRPL27, CCDC6, FERMT2, IGF2R, TPD52L2, TMEM161B, HEXA, XPNPEP3, LXN, VPS28, EDEM3, NUMA1, ADRM1, RFC1, SLC23A2, SAPCD2, NRXN2, ATP9A, EFTUD2, HDAC4, PTPRG, ARID1A, PLOD3, PSMB7, UFL1, PREB, APRT, SUN1, WLS, PSMB3, ZC3H14, MACO1, MAPRE2, TENM4, CDK11B, CHID1, USP54, GOSR2, MAGED2, MMD2, TSPAN3, TENM2, CLUH, MAFG, PEPD, MRPS26, MPP2, OLFML1, PRPF38A, NLGN2, TXNDC16, KLF12, TACC1, UTP6, PIP4K2B, RGS2, DNAJA3, EIF3A, DOCK10, AGRN, SLC12A9, KIFAP3, GPC1

Column: elife-33322-supp3.xlsx-synaptic-Symbol
Caption: proteins had a neuronal function and many were associated with synaptic functions (Figure 2A, **Supplementary file 3**)  Protein classification and GO enrichment analysis
Genes (31): HDAC4, CAPN2, ZMYM2, RIT2, AGRN, RHEB, GNA11, ZNF365, IGF2R, TENM2, CTTNBP2, RGS2, NLGN2, HCN1, CACNA2D3, KIF3C, STX6, MACO1, DNAJA3, FCHO2, MPP2, NRXN2, CACNB3, HDAC6, ARHGAP1, VTI1B, KIFAP3, STX5, FGF13, IQSEC3, SLC32A1

Column: elife-33322-supp3.xlsx-synaptic_vesicles-Symbol
Caption: proteins had a neuronal function and many were associated with synaptic functions (Figure 2A, **Supplementary file 3**)  Protein classification and GO enrichment analysis
Genes (10): IGF2R, NLGN2, MPP2, SLC32A1, VTI1B, FCHO2, STX5, ARHGAP1, CTTNBP2, STX6

Column: elife-33322-supp3.xlsx-synaptic_transmission-Symbol
Caption: proteins had a neuronal function and many were associated with synaptic functions (Figure 2A, **Supplementary file 3**)  Protein classification and GO enrichment analysis
Genes (7): SLC32A1, VTI1B, NRXN2, RIT2, GNA11, NLGN2, CACNB3

Column: elife-33322-supp3.xlsx-postsynaptic-Symbol
Caption: proteins had a neuronal function and many were associated with synaptic functions (Figure 2A, **Supplementary file 3**)  Protein classification and GO enrichment analysis
Genes (10): NLGN2, MPP2, TENM2, IQSEC3, GNA11, NRXN2, DNAJA3, AGRN, HCN1, ZMYM2

Column: elife-33322-supp3.xlsx-axon_guidance-Symbol
Caption: proteins had a neuronal function and many were associated with synaptic functions (Figure 2A, **Supplementary file 3**)  Protein classification and GO enrichment analysis
Genes (12): RASA3, CACNB3, JAK1, TENM4, GPC1, AGRN, TENM2, PSMB3, PSMD9, MPP2, RDX, PSMB7

Column: elife-33322-supp3.xlsx-dendritic_spines-Symbol
Caption: proteins had a neuronal function and many were associated with synaptic functions (Figure 2A, **Supplementary file 3**)  Protein classification and GO enrichment analysis
Genes (7): HDAC6, TENM2, DOCK10, CTTNBP2, ARHGAP1, MPP2, NLGN2

Column: elife-33322-supp3.xlsx-calcium_signaling-Symbol
Caption: proteins had a neuronal function and many were associated with synaptic functions (Figure 2A, **Supplementary file 3**)  Protein classification and GO enrichment analysis
Genes (51): RASA3, PPM1A, CACNA2D3, MAPRE2, PPP1R7, ADH4, PIP4K2B, UGGT1, NUMA1, PDXP, STX6, BUB3, KLF12, CACNB3, HDAC6, SLC23A2, ATP13A1, AGRN, APRT, MAP2K4, EDEM3, MPP2, TENM2, RGS2, GNA11, VTI1B, MAGED2, SLC20A2, NRXN2, FGF13, IGF2R, RHEB, TMX4, SLC32A1, XPNPEP3, CAPN2, TESC, EFCAB14, AP1G1, MMP16, FKBP10, TENM4, HDAC4, EPS15L1, PHYH, RIT2, RDX, KIFAP3, MMUT, ZNF365, SNX10

Column: elife-33322-supp3.xlsx-glutamate_transport-Symbol
Caption: proteins had a neuronal function and many were associated with synaptic functions (Figure 2A, **Supplementary file 3**)  Protein classification and GO enrichment analysis
Genes (23): SLC32A1, PEPD, STX6, PPM1A, RASA3, RDX, SLC20A2, RFC1, MAP2K4, MAFG, CTTNBP2, UGDH, MMUT, MVK, ARL6IP1, VTI1B, RGS2, UFL1, NLGN2, HDAC4, RNPEP, PDXP, MPP2
